Paper: PMC8119951
Gene lists read by software from the paper's tables and supplementary files (Rummagene). Names were converted to human gene symbols, whatever the organism studied; row order is not kept.

Column: 41598_2021_Article_89762.nxml--Gene_symbol
Caption: during the reduction process for the WLT and the AE, respectively (see Tables 2, **3**)  15 persistent DEGs of the AEEVA1CGAD1MOB3CPLCG2RAC1SELENOHURB1WDR4C10orf53CRISP3ITM2APEX5LRIPOR3SCGB3A2SFTPB
Genes (15): GAD1 SFTPB RAC1 C10orf53 ITM2A PLCG2 PEX5L CRISP3 URB1 RIPOR3 MOB3C SCGB3A2 WDR4 EVA1C SELENOH
